Paper: PMC5820374
Gene lists read by software from the paper's tables and supplementary files (Rummagene). Names were converted to human gene symbols, whatever the organism studied; row order is not kept.

Column: 12035_2017_Article_393.nxml--Gene
Caption: highlighting their potential functional impact in the pathophysiology of the disease (Tables 1 and **2**)  Genes overlapped with CNV loci with a potential relevance for ALS susceptibilitySMN1 and SMN2NEFHIDI1 and IDI2DPP6NIPA1EPHA3AATKBAIAP2CHMP6IGFALSCACNA1HMAPK8IP3BAIAP3UBE2ISPSB3KCNIP4KCNB2KCNQ5GSDMDGRIK1GRIK2EEF1DATXN1ATXN3LSLC1A7TRDNCPLX1ANKRD11PPP1R13BFOXO3HFEGGTLC2ATG7ANXA5GEMIN6MTMR7ACYP2ZFP14FMN2
Genes (37): UBE2I, ANKRD11, GGTLC2, BAIAP3, HFE, ATXN1, KCNB2, FMN2, BAIAP2, NIPA1, CACNA1H, MAPK8IP3, KCNQ5, GEMIN6, IGFALS, EEF1D, ANXA5, GRIK1, NEFH, GSDMD, MTMR7, TRDN, ACYP2, KCNIP4, DPP6, ATXN3L, SLC1A7, EPHA3, GRIK2, CHMP6, LMTK1, SPSB3, CPLX1, ZFP14, ATG7, FOXO3, PPP1R13B
